Gene lists read by software from the paper's tables and supplementary files (Rummagene). Names were converted to human gene symbols, whatever the organism studied; row order is not kept.

Genes (2275): HYCC1, TMEM263, CCDC34, LMNB1, TYMS, ANGPTL4, VAMP2, MS4A7, UHRF1, CXCL6, HLA-DPA1, ARHGAP11A, CD200, C18orf54, MMP3, LIMS1, GLIPR1, PLPP4, CDKN2C, PIM3, LYZ, TNFAIP3, MT1X, EFHD2, SPINK5, AK1, KIF4A, FAM3B, GNB4, TFCP2L1, LTA4H, CABYR, GGH, ANKRD22, IFI27, B3GNT6, SLCO2B1, SMIM22, STAT1, PAX7, H3C10, KRT23, CD3D, PLXDC2, ARHGAP9, PKDCC, SLC5A8, FNDC3B, TTC9, CLEC3B, PRMT8, LRG1, SELENBP1, CCDC57, OPA1, TMEM150A, RPA3, GLTPD2, CSF2RB, RPS6KA2, F3, PLA2G4A, MOB3B, BBX, CD40, AQP4, LUM, PMM1, KIF1C, ELOVL7, EVA1C, C5AR1, FGA, LARP6, SEPTIN11, SLC12A8, HOXB7, NQO1, IL2RB, ELOVL6, WTIP, CD3E, PKIG, COL25A1, NUAK1, ISG15, MRC2, LPAR1, GIMAP2, PDCD1, BIRC3, CD86, ELAPOR1, HSD17B6, LMO3, PTPN13, NAPSA, BAG1, NT5E, RTKN2, SV2A, AZIN1, UGT8, TROAP, PCNA, DSP, IL15RA, HIGD1B, SPC25, RECQL, FAAH2, UCK2, BCAM, TFAP2E, LMAN2, HASPIN, UCHL1, ERCC6L, IL20RB, H2BC8, NFAM1, RETN, ERBB3, GATA3, NRP2, TIMELESS, TESMIN, GOLT1B, C2CD4A, IGSF6, SGO1, PSMB8, ALDH5A1, POLE2, SLC14A2, TOP2A, CXCL17, COL1A1, TUBB2A, DUOXA1, CXCL16, ACKR1, FOXC1, MUC3A, WDR53, MYLK, TRAPPC1, MALL, ITGA9, CBR3, PLEKHO1, KLF10, EPB41L2, RAB7B, TFAP2A, PGAP3, BHLHE41, MARCHF1, WIF1, MTUS1, TMEM171, CPXM2, FRMD6, TRAIP, SNX8, CDKN2A, GALNT6, RAB6B, GSTA1, IGFBPL1, FCGRT, ESPL1, ID1, MID1IP1, MMP2, NEIL3, B4GALT4, NKX2-1, COL5A1, COL17A1, THEMIS2, IL10RA, PGD, C3AR1, MTPN, EFNB1, RFC4, AOC1, TSPAN5, PXDN, KLHDC9, CELF2, ORC6, TPX2, SLC22A31, SYT7, TAC4, BTK, APOL6, F5, SNAI1, HABP2, PRSS8, C5orf34, DEK, FCHO2, C3, CEACAM5, ACSS1, BAIAP2, FRAT1, TMEM125, BATF2, ALYREF, AFAP1L2, HMGB2, CILP, SLFN13, FKBP11, KLK13, ALDH1A1, CPVL, DNMT1, MECOM, COL7A1, FXYD5, BFAR, NRGN, SERPINB5, FOLR1, EMILIN1, DUSP14, RAD54L, CDK6, IGFL2, CEACAM6, NPW, GLOD5, CENPH, GNA13, CABLES1, CRLF1, OPLAH, SPHK1, UBA6, CD163, MYRF, TSTD1, SERPINE2, NHERF2, BCAS1, PIP5KL1, FAM149A, RIBC2, ETV4, LGALS4, SDCBP, TREM2, FAM111B, PAM, KLF2, RCAN2, CDK2, TSPAN1, AVL9, MDK, DIO2, CHSY1, PLD1, ZBTB18, RND1, CENPM, TNNI2, AGPAT2, CYTH4, MT1H, LTB, RFTN1, MDFI, WFDC2, AKR1C1, NRM, TCTA, RCN3, SMC6, NID2, GPRIN2, RAP2B, SRGN, TENM1, PPP1R14C, POT1, TUBB, RMDN2, GXYLT2, CDC25A, PLLP, NINJ2, ZNF486, TOPBP1, SLC4A4, DUSP9, EBPL, EMP2, PLAC8, NECAB3, SMDT1, CTLA4, SMC4, PDIA3, BARX1, TSPAN33, SLC7A5, HCLS1, CDKN3, NRIP3, RIC1, NUP210, KRT6A, EMILIN2, PDLIM3, PSAT1, CHRD, SLPI, CHST11, CLMN, KLHDC8B, INCENP, LILRB3, SKA1, SECTM1, VSIG4, ASF1B, BTG2, CCL26, RELL1, PRSS3, KCTD17, DMKN, CD99L2, ARL5B, HSD11B1, SELL, SLA, NFKBIE, DPT, GMFG, PEBP4, ATRAID, SYBU, FHOD3, RFC2, GASK1B, LCP1, APOE, ATP11C, CALD1, NPTX2, TIGIT, PLA2G1B, PAQR4, LPAR6, SSPN, KIF23, GPX7, CCL5, CMPK2, OSGIN2, TRNP1, RASGRF1, SCTR, PDPN, GPRC5C, RCOR2, GSTP1, TMEM158, TFRC, ADGRF5, SKA3, HUNK, CD83, ALCAM, VIPR1, SULF2, C1QB, PNKD, GZMA, HROB, CXCL5, STC2, FBXL15, ZBED2, PPARG, ST6GALNAC4, LMTK1, SDS, PIMREG, TIMP2, SPTSSB, PKMYT1, ATP13A4, SLFN11, HAVCR2, OCA2, CYP2S1, CD207, PMEPA1, RCC2, KRT16, RGS10, ZNF93, MAP1B, AMIGO2, RAB8B, RBP1, SIL1, HSD17B8, WNT3, ACTR3, GBP2, MED11, TWIST1, KNDC1, LNX2, CALHM6, ABCC5, HLA-DPB1, ANKRD1, MAFB, MMP13, DAPK2, MTHFD2, CKS2, EPAS1, SLC6A20, GPR68, SHISA4, SH2D2A, DDX60, PRR15L, PLK1, RHOV, H1-4, MELTF, AQP5, FAM171B, NDNF, CGAS, DCBLD2, PDK3, TNFSF13, ABCA1, CACNA1H, MRC1, MDFIC, SH3PXD2B, ASPM, GPRC5A, DBF4, PLXNC1, MKI67, PDE4D, SH2D4A, EMP3, RHBDF2, LAT2, SERPINE1, CD55, TMEM176A, SLC16A4, E2F7, GPX2, CCL28, CYTIP, DACT2, BUB1, KPNA2, HPN, BIRC5, COL6A1, C1QC, SRD5A1, CGNL1, DENND5B, FCER1G, TUBA1B, LPIN2, KLK12, OGFRL1, XRN1, RARRES2, MUC1, KCNK5, DNM1, CD37, SFTA2, GYG2, SFTPD, SLC4A11, CACNB3, HP, UNC13B, CENPF, C4orf46, SPON2, MSR1, GREM1, HTR1D, SYNJ2, C6orf141, MAPK15, CMAS, MBIP, IGF2BP2, KCNN4, ARSL, CXCR3, RPH3AL, GLT8D2, SAMD9L, FAM171A2, LMNB2, LILRB1, FGL2, PLXNA2, HLF, SOD2, FABP6, MSC, USP27X, KLHL5, CDH3, TUSC3, FSCN1, ATAD5, TAP1, MTHFD1L, GINS3, ASPH, CRYM, P2RY10, GAS1, TMEM59L, PDGFRA, NECTIN4, IFIH1, AGPS, ITGAM, CCN4, CCNF, CSF1R, DNAJC22, PIP, BPIFA2, AQP1, GPR176, CKS1B, VEGFC, TK1, ITGA2, MTURN, AHCYL2, ITGA11, SLC5A3, PSCA, GADD45G, MRPS25, LRP1, SRPX2, ASCL1, DUOX1, SULF1, LCN12, RBL1, STMN1, GBP3, TCF7L1, ITGB8, JAK3, MYO5A, ITGAL, STAMBPL1, LAIR1, ADGRF1, SHE, A4GALT, THBS1, TNS3, ADAM19, ADM, LIMD1, OSBPL3, DACT1, COLGALT1, EGFL7, AKR1C3, LSG1, FOS, TTK, CTSB, NDRG1, SAMD4A, LPCAT1, LGSN, RAB25, CST7, DPY19L1, EPDR1, CTSE, HLA-DRB1, SMPDL3B, ZNFX1, C5, C6orf120, MMP14, IFIT1, CEMIP, GALNTL6, IL2RA, C12orf75, RHOU, GPX8, NABP1, APOC1, POSTN, BPIFB2, CDC6, ADCY3, TFEC, PTK6, CTSV, HAPLN3, KBTBD12, SLC25A13, SELPLG, P3H4, SPNS2, GPC6, ACSL5, LARGE2, TLR6, ADI1, ACADVL, SAMD9, ZKSCAN1, MAP7D3, TBC1D4, SEMA7A, TMPO, PLK4, FCGR2B, SLC2A10, HOXB8, ABO, TICRR, NEFH, C1orf53, CXCL12, SOX2, NCF4, CYBRD1, KCNJ11, EFNA1, TGFB2, CCL3L3, BMP2, FST, GNMT, ECT2, IL33, APOBEC3B, DYRK2, SSR4, NCCRP1, ESAM, MOAP1, RASAL2, FAP, WAS, GPR137B, NUDT1, CALU, CCT5, PPP1R14D, FMO2, CENPI, ARV1, DSE, RHPN2, PIP4P2, C7, PECR, SFTPA1, HLTF, CDH24, RESF1, PMVK, KGD4, LRP2, RND3, NEDD4L, ERAP2, CCDC90B, ARHGAP18, MUC13, NOP53, HAUS6, KIF15, CTHRC1, ABI3, SLC46A2, GLIPR2, SLC7A8, ZFP36L2, SEPTIN3, ZWINT, PHLDA1, SEC23A, CP, H2AX, CAMK2N1, NEMP1, TFPI, WDR76, CSTA, EIF2AK2, USP18, VEGFD, PLA2G7, ARL6IP6, CAVIN2, IRX5, NKG7, BICDL2, H1-3, AREG, SLC4A7, STING1, CDKL2, ARRDC4, PTGS1, NTN4, ZFP36, BID, PTPRZ1, AGER, ITGA5, AMN, MCUB, MIS18BP1, H2AZ1, TPST1, ORM2, CA8, HMMR, AKR1B10, SCNN1B, RECQL4, CD69, TINAGL1, BICC1, CTSL, IRX3, PIM2, ALDH3A1, MARCO, TOB1, RHOB, PFKFB4, TLR8, NRAS, MYO1E, PBK, HLA-DQA1, SKA2, TNFRSF18, NR4A1, TNFRSF10C, GINS4, ADRA2A, MMP7, MTARC1, CENPN, SUCNR1, CBX6, P2RY6, CLDN1, MICB, SAP30, GPR171, ZNF256, NCAPG2, KCTD12, E2F2, PKP1, CKAP2, TEDC2, ARHGEF6, KLF15, HLA-DQA2, DDRGK1, GNPTG, HIF3A, ARHGAP30, TSPAN4, NBL1, PIGT, CLDN18, PRRX1, AVPI1, AQP7, DUSP1, VRK2, DCK, CXCL2, ASPN, SLC75A1, GOLIM4, SACK1D, MAPK6, GJB1, WIPF1, STAB1, BNIPL, MITF, SAMSN1, CCT6A, IGFBP3, ORM1, NOTCH2, AIF1, HOXB9, ATP1B3, EEPD1, PARP9, PYGL, FOSB, ATP2C2, HAGH, KCNJ15, PALLD, STIL, SKAP2, TNS2, NMD3, RHBDL1, LRR1, FOXM1, DOCK2, DSC2, LXN, TNS4, TMEM140, UPP1, TMTC3, ABCG1, MUCL3, CCNE2, GALNT14, TUBA1A, TLR1, ENTPD3, MSLN, CISH, ST8SIA4, ALDH1L2, SAPCD2, CDKN2D, DNTTIP1, CASP1, MFAP4, IQGAP3, ERO1A, FASN, RSRC1, SMIM10L2A, PRRX2, ZNF229, PLA2G4F, SPOCD1, PSIP1, SLC48A1, ASPG, SLC39A4, SOSTDC1, LDLRAD3, ANKRD65, CRY2, MAP3K5, GINS1, FHL2, PEG10, TPPP, IL1A, ATAD2, ANKIB1, NMI, CD163L1, GPR84, NEDD9, SFRP2, DAPP1, PLA2G2D, IRX2, DUSP2, SLC38A1, DDX60L, FAM20A, NDC80, HSD17B14, FRMD5, MFSD2A, ATP11B, MSMB, FSTL1, CRB3, PRKD3, SLC16A5, CYBB, CITED2, COL6A2, CFTR, MCOLN2, NUDT14, CXCR4, ADAM28, ACTG2, C2, IFI6, MAGEA3, NCOA7, PIGR, COL10A1, LILRB4, CEBPD, KIF3C, NR0B2, MT2A, KCNS3, AK4, PALM2AKAP2, KLHL7, E2F8, PLXNA1, LRRK2, MMP15, SPATS2L, CLSPN, GLS, HBA2, C4BPA, HS3ST1, DOK4, CDCA7, SYCP2, COCH, KCNK3, ANTXR1, PARPBP, CYFIP2, ULBP2, TFF3, LCK, CD7, IGF2BP3, BMP5, HSPH1, LGALS3BP, TMEM91, TMEM98, SASS6, CENPE, GPX3, ZNF367, NMNAT2, SLC16A1, SPAG4, GTSE1, LIF, PRRG2, FCGR1A, SORCS2, TMEM108, CMKLR1, HES1, CILP2, KDELR3, UBTD1, CD109, TSKU, TPT1, PCDH7, FBXW5, KIF22, LRRN4, GBP1, IL1R2, CCND3, FCER1A, IQGAP2, IRF1, APOD, RAB40C, COL3A1, STXBP1, MEDAG, NNMT, IRS2, NCF2, GNPNAT1, CD96, RAB42, BRCA1, KNTC1, GRK3, QPCT, CLDN10, OVGP1, LST1, DEPDC1, ZYX, SLC47A1, COL5A2, NFIX, EVI2A, SKP2, MYEOV, B3GNT3, CCR5, SERPINA1, CYP27A1, SCNN1G, B3GALNT1, EVI2B, TNFSF15, HLA-DQB1, OXCT1, CPM, CACNG4, ST3GAL5, TARS1, HSD17B11, YEATS2, SEMA4A, TUBB2B, GSR, LOC102723407, TAP2, ABCC2, MLF1, CD151, WFDC3, CBR1, MUC5B, MED10, CFAP221, CLEC5A, ZBTB4, DONSON, GGT7, GMPR, CDK5R1, TUBA1C, RILP, PARM1, TNC, EGR1, MGST1, BLM, CRABP2, TSC22D2, OLFML2B, ZNF267, PMAIP1, TSPAN2, IFNG, INHA, TRIO, OBSL1, IL22RA1, CNTROB, TNFAIP8, SLC2A5, LCP2, NETO2, SPOCK1, NFKBIZ, NCKAP1L, SMO, GRIN2D, SPIRE2, TST, CCL2, FN1, CXXC4, BORCS7, GEMIN2, GPRIN1, ADAM12, GBP4, CTSH, ABCA3, DGAT1, LAP3, SFTPA2, KLK6, CDT1, PAK3, EZH2, CALHM2, TDRP, TIPE2, ANXA10, CAPN8, TNFRSF19, CCNE1, PARP12, TMEM59, S100A2, CCL19, DRAM1, FUT6, BHMT2, RAB32, CYP1B1, TBC1D1, CDCA5, RIGI, KIF18A, FYB1, SCGB3A1, OLR1, FNDC1, MAST4, ITGAV, CCNB2, TMEM156, SLC26A9, SEMA3A, HMGA1, ODC1, ZNF880, TCF19, NEURL1B, RPP25, IRS1, IL17RE, TM7SF2, MCM10, SLC7A2, PLN, EPS8L2, LZTS3, CREB3L1, SLC1A7, PCP4L1, C1orf116, RMI2, DSCC1, LRRC31, FAS, TSC22D3, GPC4, IL2RG, CDR2, SYT11, CFI, RNF39, SLC15A3, FGFBP1, CRELD2, LRPAP1, GZMH, NT5C3A, UBE2T, MLLT11, C9orf152, UNC13D, SDR16C5, ABCC6, S100A14, PRKDC, G0S2, PLEK, ABCC3, BRI3BP, FN3K, CHEK1, AXL, MIS18A, ITGB1, HMGCS1, SNCG, CES1, AFF3, MEST, CCSAP, HERC5, MXRA5, C16orf89, CDA, APOL4, ITGA6, PLBD1, BPIFA1, PCYOX1, MCM3, PRIM1, ALDH3A2, GPCPD1, ACHE, FABP4, KRT80, EGR2, VAV1, ADAMTS2, GATM, SKAP1, NPC2, LOX, STEAP1, TMEM9, MILR1, DPYSL3, GJA1, ATP8A1, POGLUT3, GDF15, DSN1, OASL, KRT81, STUM, CSRNP1, GREB1, MPDU1, VAPA, ANKRD29, GLRX, DDIT4L, FGD3, GPR34, TMEM63B, APBB1IP, NDC1, TPSAB1, LAX1, APP, PLA2G2A, ENPP1, CCL7, CCDC80, ZNF710, SLC39A14, HTRA3, TCEA3, PGC, DPP7, INA, HK2, YKT6, H2AC13, CNGA3, TRIM59, MARCKSL1, PLA2G10, CHRDL2, PTPN22, ABHD14A, FAAP24, DKK1, PPP1R18, NAA38, SNAI2, EPHX2, BOK, ZNF300, KIF20A, RORC, SLC27A3, STK39, CLEC4E, KLHL23, SLFN5, NRIP1, PMF1, PRDM16, TNFSF4, MS4A6A, MELK, SH2D1A, PON3, CD53, CSF1, KNSTRN, TPPP3, MAST2, BMP8A, INMT, CIP2A, PGM2L1, GADD45A, FABP3, PRODH, MAGEC2, SLC25A4, VTCN1, MACROD2, ROR2, DNMT3B, PCED1B, SERPINF2, LRRC15, NPNT, DOCK10, SNX7, SPC24, TNFAIP2, GFUS, MYH14, RBPMS, MMP1, SLC20A1, CTSK, DPM3, PDP1, HPS3, ENO3, KIFC1, RAP1GAP, GUCY1A1, EPHX1, ATP2C1, CST6, ERO1B, G2E3, PKIA, ERP29, NR0B1, PHTF2, CYP4F11, CST3, EXO1, MCM4, CHEK2, PRR11, FERMT3, ACOX2, CCL11, TMPRSS6, ZSCAN31, SLC5A1, ADH1C, PPDPF, CLIP2, ACTA2, MUC16, FLRT3, TMEM200B, RTP4, FANCA, C1QTNF6, GABRP, STC1, HS2ST1, EME1, C1orf162, RALGPS2, MCEMP1, MS4A15, EMCN, SIGLEC10, ARHGAP4, CD1A, TNNT1, CCL4, C11orf96, CPD, ELK3, ALPL, SUGCT, SMS, CHIA, ANO1, GRAMD2A, NGEF, SHMT1, DOK5, CHID1, OTULINL, ALDH3B1, PLAU, CD72, HOXB3, FAM3C, POC1A, PRSS16, SKIL, PTTG1, FSTL4, CENPA, IGFBP2, SFTPB, MFAP5, GPD1L, CKB, CENPU, DSTN, WDHD1, KIF2C, SOD3, KCNK1, RNASE2, ACADSB, TNS1, INPP5D, AQP3, CAT, PGK1, HMGB3, DEPDC1B, ACTN1, ATAD3C, SIGLEC14, SPOCK2, VNN1, FBLN1, SLAMF7, COL15A1, TESC, CXCL8, NEK2, CYTH3, MMP12, DIP2B, CYB5A, LAMB1, VNN2, ADAMDEC1, ARHGAP44, RGS1, VGLL1, FBXO32, LPXN, SLC13A2, SIRPG, B3GNT2, DOCK8, BMP3, CD5, ELN, EIF5A2, XAF1, IL32, BICD1, SLC2A3, ADGRD1, CERS6, KNL1, ASAH1, GFPT2, ESYT3, MPEG1, TMPRSS13, FUOM, PPAT, MNDA, H2AC8, BATF3, SH3BGRL2, ERICH2, OR2I1, BORA, SAMHD1, APOBEC3G, OSCAR, GMPS, PPP1R1B, ADH1B, SHISA3, SASH3, ALOX15B, SCGB3A2, FOXA2, HPRT1, MTMR11, SLC16A11, CD63, APOBEC3C, WNT2, TMEM80, IDO1, MT1G, VOPP1, PLEKHO2, EEIG2, TNFSF13B, TNNC2, CACNA2D1, SERPINF1, SPRY4, HOXB2, FPR1, DTL, CCDC69, APOL2, ID2, APOL3, PLIN2, GGT6, FANCD2, INSIG1, SNX10, IL1B, SPAG1, RARRES1, RNASE1, TNFAIP6, SCNN1A, PTPRH, CYB5R1, FCGR3A, IFI44L, ZNF217, TSPAN7, OTULIN, CHRDL1, CCRL2, GNA12, CALB2, GALNT5, G6PD, SLC9A7, NENF, ANXA1, CRYBG1, PRSS23, ZNF107, FGFR3, PTN, HAS3, EGFR, HSD17B4, NPAS3, TMEM238, RASSF6, MAGEA6, IFI44, DCLRE1B, RANBP1, BIN2, DMBT1, XPOT, GFRA3, ARSD, HMGA2, LILRA5, STK38L, MAD2L1, CXCR6, FPR3, ADAMTS12, PSME2, PXMP4, ZNF385B, B3GNT8, SPARC, SYTL2, THBS2, ATP1B1, P3H2, SLC2A1, ZG16B, FCGR2A, CLIC3, ACY3, PANX2, H2BC11, CDC25B, CX3CL1, PLEK2, WFDC5, ADA, HNF1B, ALOX5AP, LY96, LAMA4, AMBP, CACNA2D2, TRPM2, PTPN7, WNT4, RNASE6, HMOX1, VWA2, CDK2AP2, GAL3ST4, TRAF1, MCM2, RFC3, BUB1B, TFF2, ETV7, SLC11A1, TRIM69, ESRP2, ZNF467, MYO1F, PILRA, GCLC, RAB17, TMEM65, VAV3, GINS2, SFRP4, SIGLEC1, CRISPLD2, HGD, TSC22D1, FOXJ1, CD84, TYROBP, SLC1A3, MTARC2, ST6GALNAC1, MEGF9, APBA2, PC, PSPH, TACC3, PER1, FOXE1, NCAPD2, B3GNT5, CXCL1, MB21D2, FAAH, ABCC4, HCK, OSM, PRR15, FGG, AHNAK2, FIGNL1, MMP11, VRK1, TAGLN, GAS7, SUSD2, PDK1, DOK2, SPDEF, TGM2, AURKB, EMC10, PKP2, SERPINB9, TRIM14, PKIB, GJB3, HOMER1, SLC16A14, CLEC7A, HPDL, PHF19, TPSB2, FYN, CCN1, AIM2, RNF208, LY86, CMTM3, PPT2, HILPDA, NUP205, SHISA2, ASAP1, H2AC11, UNG, MEX3D, POLR3H, CD2, PADI2, MARCKS, NYNRIN, EML4, CDCA4, CPA3, TSPYL5, FURIN, VCAM1, ZYG11A, CDC45, UBE2C, COMP, AGR3, CPXM1, DMTN, COXFA4L3, PRKCA, SLC16A12, VIM, CCR1, EIF4EBP1, PRRT1B, SPAG7, DAAM2, COL11A1, PSRC1, TMPRSS11E, NHS, RUNX3, FBN1, SH2B3, COL8A2, FBXW4, MT-ND6, PHACTR3, HLA-DOA, IER3, SIGLEC9, LGALS1, CAPN5, COTL1, PLIN5, WFDC12, TRIB3, BCAR3, RASA3, S100A8, MMP9, CXCL11, SEC11C, SPAG5, HOXB5, CRTAC1, ADSS1, POLR2L, SNED1, GZMB, CERS4, CDC25C, COL1A2, RRAGD, PHYHD1, SIAE, ADD3, TMC4, PIF1, INHBA, RNF145, LAG3, TCIM, CDH15, BRIP1, CD81, PIK3AP1, ITPKC, SPP2, IRF5, UBE2S, RAD51AP1, DAB2, SMC2, DHCR24, BMP6, NCOA3, LPL, LIMD2, PSMB9, TRPS1, ARL14, STARD10, KIF11, CCDC71L, UBE2L6, SMAGP, PAX9, CTSD, IRX1, ROBO1, CALCA, SIK1, GAS2L3, ANGPTL2, MSRA, PPFIBP1, HLA-G, SERPIND1, CLIC4, IRF8, HLA-DMB, SGO2, SORBS2, BCL2A1, ASPHD2, ATP11A, MMD, ZWILCH, TPBG, PTGS2, HDGFL3, GJB5, MT1A, PDLIM5, HOXB6, ATOH8, DNA2, OAS3, C1QTNF1, HSPA6, MYBL2, RACGAP1, GSTA4, IFIT3, SMIM3, AOAH, LTBP3, KIF18B, STK17A, RFC5, FOSL1, UACA, PPIB, EPSTI1, DPYD, EPHA4, TNFSF10, DHRS9, TMEM37, TMEM132A, ALOX5, CENPK, SLC2A6, BAMBI, CCNA2, CLU, PHLDB2, ROS1, HOXA3, DDIAS, LOXL2, AP1S2, CD274, SLC6A8, AHR, NOXA1, IL6R, IFI16, WARS1, MAGEA12, FBLN5, BCL10, BARD1, C1QA, APOL1, SNX30, FEN1, ANP32E, OAS1, AIFM2, SPP1, FBXO5, ORC1, SACK1E, CDCP1, TOX3, CAD, COX4I2, SP6, SLC16A3, CPAMD8, ABRACL, STYK1, CHP1, CSE1L, SQLE, PRAME, ZNF92, TCN1, CENPQ, ZBTB16, PHGDH, LHFPL2, CSF3R, PYROXD2, TBC1D2, ADORA1, SFTPC, CLDN7, NMB, VIL1, ARRB1, PFN2, CD300C, COLEC12, TTYH3, FBP1, LGI3, GALNT3, MMP10, SNX6, CDC20, CDHR3, PCSK2, SDF2L1, S100P, KIT, KIF12, COL12A1, CD300A, SPI1, TRIP13, PAPSS2, BHLHA15, FXYD4, UGDH, FGL1, CCL4L2, GPR39, TACC2, THY1, USP1, AEBP1, OAS2, CLPSL2, ZNF750, CCL8, PDCD1LG2, PRTFDC1, GPR35, OSGIN1, TENT5A, HNF4G, ICAM5, GPNMB, MB, HK3, CD4, STEAP4, C1GALT1, INPP4B, RENBP, CAPN9, CHAF1B, NCS1, MUC4, MPP1, HSD17B13, SCD5, SPINK1, PLAAT4, SLC43A3, PCBD1, OSBPL8, IRX6, FOXN2, PCP4, MTFR2, KLF6, LAMP3, ITGAX, CFAP251, TRPV2, SEC14L6, TMEM150B, DUSP5, TGFBI, BRDT, ADAMTS4, RASD1, PLAT, ATP13A3, COL6A3, PHPT1, CIRBP, CIT, SCUBE2, HLA-DRA, ITGB2, STK4, GMNN, ZDHHC9, TMEM92, FLNC, LDHD, MET, PIP4K2A, RHOBTB2, TMEM51, CEP55, IL18BP, ALPG, FAM167A, IL36RN, RNF213, CXCL9, RIPK2, FIBIN, KCNE4, VCAN, SHH, PCLAF, ABHD14B, METRN, CENPW, GPR37, HMGCS2, ADGRF4, FADS2, A2M, TUBB6, EEIG1, SPINK14, DST, TMEM163, PBXIP1, PLEKHB1, POLQ, ALDH1B1, RHEBL1, EFHD1, HOPX, KRT17, SYTL1, NOSTRIN, NUP155, PGM2, SMCHD1, ADRB2, ST6GALNAC5, DEPDC7, SPSB2, CHI3L2, FAM220A, CXCL13, CATSPER1, LYPD3, PROM1, CRACR2B, PPP1R13B, KLK11, GGTLC1, DLC1, AKR1C2, CLGN, ELMO3, C1orf210, EPHX3, TDRD10, OSR2, RRM2, CORO1A, EPHB2, TFPI2, COL16A1, MISP, LYPD5, EREG, LRRC25, FKBP10, NCAPH, SLC1A1, ERN2, CLMP, PLK2, MCM7, IFIT2, SLC34A2, PLOD2, PGF, FBLN2, BACH1, PTGIS, NCAPG, SSX2IP, CORO1C, NUF2, SYNDIG1, MS4A4A, TPM1, PRMT6, CLEC2B, FANCI, TPM4, HOXB4, GBP5, PAK2, HLA-B, CEACAM1, HJURP, CLDN2, SCEL, CXCL10, LAPTM5, SLC7A11, PLA2G12B, PFKP, STMN3, CCNB1, PRKAB1, RHOBTB3, POGLUT2, SLC60A1, STK10, AURKA, E2F1, PLD3, ARL4A, FAM133A, HELLS, KCNQ1, IL4I1, MASTL, FEZF1, MCM5, CLSTN1, IL18, RPL39L, LTBP1, DIAPH3, TRIM29, SLC7A7, AUNIP, SELENOW, NR1D1, CD24, DOCK11, GIMAP4, RAD51, CDCA3, FBXO45, TSPAN11, CDCA2, NLRC5, IL1RN, IL1RAP, KRTCAP3, RSAD2, MMP28, TNFRSF11B, NAMPT, SIRPA, ALDH2, ACAP2, SLAMF6, TIAM1, CSAG1, TCP11L1, NASP, LY6K, SLC26A2, PTAFR, AQP9, SLAMF8, GKN2, CLIC6, CD8A, FGR, SULT1A1, FOXK1, MAD2L2, LSP1, FMO5, LAMC2, NBN, VSIG2, ALDH6A1, CD52, PRR5L, HGSNAT, SMOX, SLC44A4, SCGB1A1, SEMA3C, GJB2, SOX21, BTBD9, GPR183, TMED6, BCAT2, MAOA, ETS1, ANLN, SOX9, SECISBP2L, MAF, CYP4B1, TMEM45A, ZBTB10, RASSF2, SHCBP1, DCXR, MME, TRIM8, KLHDC7B, FCN3, SLC22A3, KIF14, PTPRE, BMAL2, CKAP2L, TIMP3, NUP62CL, PLSCR1, AGR2, FAM174B, STEAP2, PTPRC, AGA, RFLNA, RASSF7, TLCD2, PERP, LTF, TDP1, IL23A, CDC7, PATL1, MLPH, CYS1, WDR62, HENMT1, GOLT1A, SPN, DLGAP5, H3C2, DPYSL2, MCM6, DSG2, EGLN3, TMEM38B, SAA1, MFAP2, TKT, EYA2, NCEH1, AKAP12, ATP1A1, NR4A2, CYB5R3, GCNT1, CCL18, MUC21, SLC39A8, IDUA, LILRB2, XRCC2, MXD1, CD14, NCAPD3, TAGAP, GNG4, KIF20B, CHAF1A, RGL1, CD6, HSF4, TALDO1, TNFRSF9, CDK1, PNMA2, ANKRD9, MX1, EFS, TGFB3, SPDL1, EVPL, TMPRSS2, ISLR, IL7R, FBXO2, IFI35, PTPRU, CDCA8, GEM
Column: IJOG-2026-4944325-s011.xlsx-C1_vs_C2_vs_C3-Unnamed_0

Genes (143): BCAM, STEAP1, CDK2AP2, CDCA5, ALDH3B1, IRX2, CRLF1, CLIC3, MSLN, CAPN9, GZMB, SACK1D, RASD1, FXYD4, POSTN, AURKA, RORC, ORM1, ITGA2, GJB2, AQP3, COL12A1, AMIGO2, MMP7, ALOX15B, COL1A1, TSPAN11, MARCKS, COL25A1, ALDH3A2, GADD45G, CLMP, RND1, CLU, THBS2, TOP2A, STMN1, SLC26A9, CDK1, COL1A2, GKN2, COL3A1, STAT1, SULF1, PNMA2, MUC1, HPN, CXCL11, EIF4EBP1, GGT6, SFTPA1, FN1, CBR1, MMP9, TMEM59L, GPRC5C, SERPINF2, MKI67, C16orf89, IRX3, IRX5, SLC22A31, RHOBTB2, TFRC, SYBU, SCNN1A, MXRA5, CST3, PRR15L, OTULINL, ODC1, PGC, TACC2, FOXA2, CACNA2D2, SLPI, ORM2, FOLR1, PDE4D, ADAMDEC1, CST6, MYBL2, MAOA, MMP12, BARX1, ASF1B, C4BPA, BIRC5, PEBP4, SELENBP1, RAP1GAP, HOPX, CDH3, PCSK2, KLF15, SCGB3A2, LPL, PLA2G10, GBP1, ATOH8, C9orf152, RNF145, SLC7A2, SERPINA1, MMP14, CXCL9, SLC14A2, C2, PTTG1, KIFC1, SCNN1B, COXFA4L3, GLTPD2, IGFBP2, CTHRC1, SCNN1G, PLAU, TSPAN7, NAPSA, UBE2C, AURKB, SFTA2, MELK, SORCS2, PARM1, GBP5, AOC1, SFRP2, VCAN, COL5A2, SPP1, OR2I1, EGLN3, EPHX1, ITGB8, CXCL10, TGFBI, WFDC2, TPX2, SEMA3C, TCIM, SFTPB, MMD
Column: IJOG-2026-4944325-s011.xlsx-152_intersecting_genes-Unnamed_0

Genes (26): CLMP, TPX2, MELK, TSPAN7, GADD45G, BIRC5, MMP14, CDCA5, ASF1B, POSTN, BARX1, TGFBI, PTTG1, SELENBP1, GGT6, CACNA2D2, SCNN1B, IRX2, SEMA3C, IRX5, SACK1D, RAP1GAP, SFTPB, CDK1, MKI67, AURKA
Column: IJOG-2026-4944325-s010.xlsx-Coxoutput_tcga-gene

Genes (9): IRX5, BARX1, CDCA5, PTTG1, MKI67, GADD45G, TGFBI, SEMA3C, TSPAN7
Column: IJOG-2026-4944325-s008.xlsx-lasso_coefficient-gene

Paper: PMC13633477 (part 2 of 2)
